Paper: PMC5872397 (part 3 of 7)
Source: Rummagene, which extracts columns of genes from supplementary tables. Genes are given as human symbols even where the study used another organism, and not in the table's order.

Column: 13059_2018_1420_MOESM1_ESM.xlsx-Table_S10-Unnamed_4
Caption: tissue was transplanted into mice as described previously to create patient derived xenografts (PDX) [**1**]  Tables S1-S21. (XLSX 1010 kb)
Genes (625): A3GALT2, ABCF3, ABHD14A, ABHD14A-ACY1, ABHD14B, ABHD8, ACADSB, ACSBG1, ACSF2, ACY1, AFAP1, AGAP3, AGO2, AHRR, AIDA, AIFM3, AK9, AKT2, ALDH6A1, ALG1L2, ALG2, ALG3, ANGPT2, ANGPTL3, ANKRD37, ANKUB1, ANO8, AP2A1, AP2M1, AP3D1, AP5Z1, ARFRP1, ARHGEF40, ARID4B, ARIH2, ARL10, ARL2, ARL8A, ASPRV1, ATP5F1E, ATP6V0B, ATP6V1C2, AUNIP, B3GALNT2, BCCIP, BGLAP, BICD1, BLOC1S3, BNIP3L, BRF1, BROX, BTBD1, BTBD6, BTBD7, BUD13, C11orf24, C11orf52, C11orf71, C15orf40, C16orf95, C1QTNF9, CABLES2, CACNG4, CADM4, CAMK2N2, CASKIN1, CCDC124, CCDC13, CCDC171, CCDC183, CCDC39, CCDC50, CCDC9, CCND1, CCNL1, CCNL2, CCSER2, CD52, CD68, CDC34, CDC42EP3, CDCP2, CDH4, CDIPT, CDK11B, CEBPZ, CEP57, CEP76, CFAP184, CFL1, CHAD, CHAF1A, CHCHD1, CHMP1A, CHMP4B, CHRAC1, CHRD, CHRNA1, CIB2, CILK1, CIMAP1B, CISD3, CKS2, CLCN2, CLOCK, CLTA, CLTB, CNOT6, COPE, COQ6, COX8A, CPNE2, CRYAB, CSNK1G2, CYB5A, CYB5R5, CYP2E1, DALRD3, DAP3, DAZAP2, DCBLD1, DCBLD2, DDA1, DDX49, DDX50, DEAF1, DENND2B, DGKA, DGKD, DGKQ, DHX32, DLL3, DNAJB14, DNAJC11, DNAJC25, DNAJC25-GNG10, DNAJC8, DNASE1L2, DOCK7, DOK2, DOT1L, DPYSL4, DRAXIN, DUSP4, DVL3, DYRK1A, E4F1, ECE2, ECH1, ECHS1, EEF1AKMT2, EEPD1, EFEMP2, EFNA2, EIF2B5, EIF4A1, EIF4G1, ELP3, ENAH, ENTPD5, ENTPD8, EPHB3, EPHX1, EPRS1, EPS15, EPS8L2, ERC1, ESRRA, EVI5, EWSR1, EXOC3L2, EXT2, FAM131A, FAM161B, FAM193A, FAM20C, FAM53B, FAM76B, FANCA, FASN, FBF1, FBLN1, FBXL16, FBXO11, FBXO31, FBXO9, FLRT1, FLRT3, FOXK2, FRG1, FUT8, FUZ, FXR1, FXR2, FZR1, GAA, GALNT7, GAMT, GEMIN7, GET1, GET4, GGN, GGPS1, GGT1, GIGYF1, GLTPD2, GNE, GNG10, GNPTG, GOLGA2, GOLGA8A, GOLGA8B, GON4L, GOPC, GPBP1L1, GPR137B, GPR37L1, GPR62, GPT, GRIA1, GRK5, GUCD1, H2AX, HCN2, HDGFL2, HES5, HHATL, HIGD1A, HIGD2A, HIP1, HMG20B, HMGXB4, HNRNPAB, HNRNPL, HOMER2, HOMER3, HSPA1B, HSPB2, HYLS1, ICMT, ID2, IDH3A, IDUA, IER2, IGFBP7, IL12RB1, INPP5F, INPPL1, INSM1, IQGAP1, IRF2BPL, ISCU, ISLR2, JPT1, KCNN2, KCTD17, KDM4A, KDM8, KISS1R, KLF3, KLHL26, KLHL27, LAPTM4B, LCA5L, LHFPL2, LHPP, LIG1, LIME1, LMF1, LMNA, LRFN3, LRIG1, LRP4, LRR1, LRRC47, LTO1, LYSMD1, LZTR1, MACROD1, MACROD2, MAP1LC3B, MAPKAPK5, MAPKBP1, MARK4, MAST3, MBNL1, MCOLN1, MCPH1, MEIS3, MFSD12, MIDN, MISFA, MMAB, MMP23B, MORN1, MPDU1, MPHOSPH6, MRPL28, MRPL34, MRPL37, MRPL38, MRPS24, MSANTD3, MSANTD3-TMEFF1, MSH5, MSH6, MSTO1, MTDH, MTFR1L, MTG1, MTHFS, MTRF1L, MUS81, MVB12A, MVD, MVK, MYH9, MYO9A, NACC2, NAT9, NCAM1, NCF2, NCS1, NDRG2, NDUFA3, NDUFAF3, NDUFAF7, NEIL2, NHLRC4, NKPD1, NKX2-2, NLRX1, NOA1, NOL7, NOL9, NOP16, NOXA1, NPM1, NSMCE4A, NUDT17, OSBPL5, OSBPL9, OTUB1, OVOL3, P4HTM, PACS2, PAOX, PAX8, PAXIP1, PCBD1, PCBP1, PCBP4, PCGF2, PDCD6, PDIA6, PFKFB3, PFN2, PGAM5, PGD, PGP, PHC2, PHF23, PHOX2A, PHYKPL, PIANP, PIAS3, PIAS4, PIGQ, PIP5K1C, PJVK, PKNOX1, PLEKHG1, PLEKHJ1, PLEKHM2, PLIN4, PLOD3, PLVAP, PLXNB2, PMF1, PMF1-BGLAP, PNMA2, PNPLA6, PODXL2, POLR2B, POLR2H, POLR2I, POM121, POM121C, POR, PPDPF, PPIL6, PPP1R16A, PPP1R37, PRC1, PRKD3, PRKRA, PRPF31, PRPSAP1, PSMD2, PSME3IP1, PSMG2, PTBP1, PTGR2, PTMA, PTPN12, PTPRN2, PUS3, PWP2, PXDN, PXMP2, QTGAL, R3HDM4, RAB42, RABL6, RAC1, RAD52, RAMAC, RANBP10, RANBP9, RAP2B, RASAL2, RBAK, RBAK-RBAKDN, RBM34, RBM5, RBM6, RBM7, REEP6, REST, REXO2, RGMA, RHBDD3, RHOA, RIBC1, RNASE13, RNASE7, RNASE8, RNF13, RNF207, RNF4, ROBO2, ROS1, RPL22, RPL26L1, RPL27A, RPS2, RPS21, RPS29, RPS6KA4, RPTOR, RTEL1, S100A2, SAPCD1, SAT2, SBDS, SBNO2, SCAF1, SCARB1, SCNM1, SCO2, SDF4, SDK1, SEL1L2, SEMA3F, SENP3, SENP8, SERPINB6, SF3A2, SF3A3, SH2D7, SH3BGRL3, SHBG, SIK1, SIPA1L3, SKI, SLC25A26, SLC25A34, SLC26A1, SLC2A4RG, SLC45A4, SLFNL1, SMAGP, SMC1A, SMG7, SMPD2, SMYD5, SNRPD3, SNTG1, SNX14, SNX15, SNX32, SOX15, SPATA13, SPATA21, SPATA33, SPDL1, SPEN, SPHK1, SPIRE1, SPIRE2, SPRED2, SPRING1, SPRN, SPRY1, SPTY2D1, SRM, SSBP3, ST20-MTHFS, ST3GAL3, ST3GAL6, STK24, STMN1, STX4, STX8, SULT6B1, SUMO2, SUMO3, SUN1, SWI5, SYCE1, SYNCRIP, SYPL1, SYT11, SZRD1, TADA1, TADA2B, TAF12, TAPT1, TBC1D14, TBCB, TBCD, TBCE, TCERG1, TCF3, TCTA, TEKTIP1, TFPT, THAP3, THEM6, THPO, TIPE2, TMEFF1, TMEM120A, TMEM141, TMEM143, TMEM165, TMEM201, TMEM209, TMEM253, TMEM63A, TMEM69, TMEM80, TMEM82, TMOD4, TNFRSF6B, TNFSF12, TNFSF12-TNFSF13, TNFSF13, TOM1, TOMM40, TPPP2, TRABD, TRAF7, TRAPPC6A, TRIM73, TRMT112, TTC14, TUBB1, TUBG2, TYMP, TYW1, UBE2I, UBXN11, UBXN6, UCKL1, UFSP2, ULBP3, UNKL, URGCP, URGCP-MRPS24, UTS2B, VAV2, VAX2, VEGFA, VPS72, VPS9D1, VWA5B2, WDR18, WDR24, WDR4, WDR45B, WDR5, WDR6, WDR62, WDR90, WIPF1, WIZ, XPNPEP1, XPO7, YY1AP1, ZBTB46, ZCCHC3, ZDHHC20, ZER1, ZFP1, ZGPAT, ZNF219, ZNF276, ZNF282, ZNF296, ZNF362, ZNF407, ZNF410, ZNF414, ZNF423, ZNF43, ZNF443, ZNF490, ZNF564, ZNF709, ZNF750, ZNF791, ZNF799, ZNF845, ZNHIT1

Column: 13059_2018_1420_MOESM1_ESM.xlsx-Table_S10-Unnamed_6
Caption: tissue was transplanted into mice as described previously to create patient derived xenografts (PDX) [**1**]  Tables S1-S21. (XLSX 1010 kb)
Genes (2264): A3GALT2, AAK1, AARS1, ABCA2, ABCA3, ABCA4, ABCB10, ABCC12, ABCD1, ABCF3, ABHD12, ABHD15, ABHD17A, ABR, ABRAXAS2, ACACA, ACAD10, ACADVL, ACAP3, ACBD4, ACHE, ACMSD, ACOT2, ACOT6, ACOT7, ACOX1, ACOX3, ACSBG1, ACSBG2, ACSF2, ACTB, ACTG1, ACTL10, ACTL6A, ACTMAP, ACTN4, ACYP2, ADAD2, ADAMTS10, ADAMTS13, ADAMTS7, ADAMTSL1, ADAMTSL4, ADAT1, ADAT3, ADCK2, ADD1, ADD3, ADHFE1, ADM2, ADM5, ADORA2A, ADORA3, ADRM1, ADSL, ADSS1, AFF1, AFG1L, AGGF1, AGPAT2, AGPAT3, AHCYL1, AHDC1, AHNAK2, AHRR, AIFM3, AIRE, AJM1, AK3, AK8, AKAP13, AKNA, AKT1S1, ALDH16A1, ALDH1L1, ALDH2, ALDH4A1, ALG1, ALG12, ALG3, ALLC, ALOX5AP, ALOXE3, ALPK2, AMDHD2, AMIGO3, AMN1, AMZ1, ANAPC15, ANAPC7, ANGPTL2, ANGPTL7, ANKFY1, ANKLE1, ANKRD13B, ANKRD23, ANKRD24, ANKRD39, ANKRD53, ANKRD65, ANKUB1, ANO1, ANTKMT, ANXA4, ANXA9, AP2M1, AP3D1, AP5Z1, APC2, APEH, APOBR, APOC2, APOC4, APOL3, APTX, AQP2, AQP4, AQP5, ARAP3, ARC, ARCN1, ARF3, ARFRP1, ARHGAP23, ARHGAP39, ARHGDIA, ARHGEF10L, ARHGEF2, ARHGEF25, ARHGEF28, ARHGEF7, ARID3A, ARID4B, ARIH2, ARK2N, ARL10, ARL16, ARL2, ARMC6, ARMC9, ARNT, ARPC3, ARPC4, ARPC4-TTLL3, ARSI, ARVCF, ARX, ASAP1, ASAP2, ASB16, ASGR1, ASIC4, ASL, ASPDH, ASPHD1, ASPSCR1, ATAD2, ATAD3A, ATAD3B, ATAD3C, ATF5, ATG4B, ATG4D, ATIC, ATOH8, ATOSB, ATP10B, ATP2A1, ATP2B4, ATP5F1A, ATP5F1D, ATP5IF1, ATP5MC2, ATP5ME, ATP5MJ, ATP6V0C, ATP6V1B1, ATP6V1E2, ATP6V1F, ATP9B, AUP1, AURKC, AVL9, AXIN1, B3GALT5, B3GALT6, B4GALNT1, B4GALNT4, B4GALT7, B9D2, BABAM1, BAG5, BAIAP2, BAIAP2L1, BAIAP3, BBC3, BCAN, BCAR3, BCAS3, BCAS4, BCAT1, BCKDHA, BCL2L1, BCL2L10, BCL2L2, BCL2L2-PABPN1, BCL6, BCOR, BDH1, BEST4, BET1L, BGLAP, BICRA, BIN1, BIN3, BIRC6, BLCAP, BLOC1S1, BLOC1S3, BLOC1S5, BMP6, BMP7, BPI, BPTF, BRAF, BRD3, BRD3OS, BRF1, BRF2, BRI3, BRICD5, BRMS1, BRSK1, BSG, BSN, BTBD16, BTBD2, BTBD6, BUB1B, BUD23, C11orf96, C14orf180, C14orf93, C16orf89, C16orf96, C17orf78, C19orf25, C19orf33, C19orf44, C1QL4, C1QTNF12, C1QTNF5, C1orf159, C1orf198, C1orf35, C20orf144, C20orf203, C22orf15, C22orf23, C2orf42, C2orf81, C3, C3orf62, C4A, C4orf36, C5AR2, C8orf82, CABLES2, CABP1, CABP4, CACNA1C, CACNA1F, CACNA2D2, CACNA2D4, CACNB4, CACNG4, CACNG8, CALHM1, CALHM2, CALML3, CALML6, CALN1, CALR, CALR3, CALY, CAMK1, CAMK2B, CAMK2N1, CAMK2N2, CAMKK2, CAPG, CAPN12, CAPNS1, CAPS, CAPZA3, CAPZB, CARD14, CARD8, CARD9, CARNS1, CARS2, CASTOR1, CASZ1, CATSPER3, CATSPERE, CATSPERG, CATSPERZ, CAVIN1, CBX2, CBX5, CBX7, CBX8, CCAR2, CCDC106, CCDC137, CCDC146, CCDC159, CCDC171, CCDC183, CCDC200, CCDC22, CCDC24, CCDC33, CCDC40, CCDC57, CCDC62, CCDC78, CCDC8, CCDC80, CCDC88B, CCDC97, CCIN, CCN2, CCND2, CCNT2, CCR10, CD151, CD19, CD248, CD27, CD320, CD4, CD63, CD7, CD72, CD79A, CD82, CD99, CDC25B, CDC26, CDC34, CDC37, CDC42EP4, CDCP2, CDH13, CDH4, CDHR4, CDHR5, CDK10, CDK18, CDK2AP1, CDK3, CDK5R1, CDK5RAP3, CDRT4, CDT1, CEACAM1, CEACAM16, CEACAM19, CEACAM8, CECR2, CELSR2, CEMP1, CENPB, CERS2, CFAP144, CFAP184, CFAP410, CFL1, CHAD, CHAF1A, CHCHD10, CHD3, CHERP, CHID1, CHIT1, CHKA, CHMP2A, CHMP4A, CHMP4C, CHMP6, CHN2, CHPF2, CHRD, CHST11, CHST5, CHST9, CHTF18, CHUK, CIAO3, CIB2, CIITA, CIMAP1A, CIMAP1B, CIMIP2A, CIMIP2B, CIRBP, CISD2, CIT, CLCF1, CLCN2, CLCNKA, CLDND1, CLEC18B, CLIC3, CLIC4, CLIP2, CLMB, CLN3, CLN8, CLPB, CLTB, CMIP, CMKLR1, CNFN, CNN2, CNNM3, CNP, CNTNAP1, COA3, COA8, COASY, COIL, COL11A2, COL16A1, COL1A1, COL23A1, COL26A1, COL6A1, COL6A3, COL9A2, COL9A3, COLEC11, COMMD5, COMT, COMTD1, COPZ1, COQ10B, CORO1A, CORO1B, CORO6, CORO7, CORO7-PAM16, COX4I1, COX8A, COXFA4L2, CPA2, CPA5, CPLANE1, CPOX, CPT1C, CPVL, CRAT, CRCP, CREB1, CRELD2, CRIP1, CRIP2, CRIPT, CRK, CRLF1, CRTC3, CRYAA, CSK, CSKMT, CSMD2, CSNK1D, CSNK2A1, CSPG4, CTBP1, CTC1, CTDSP2, CTIF, CTNNBIP1, CTNS, CTRL, CTSA, CTSD, CTSZ, CTU2, CTXN1, CUEDC1, CXCL17, CXXC5, CYB561, CYB561D2, CYB5D1, CYB5D2, CYB5R5, CYBA, CYBC1, CYGB, CYP2W1, CYRIB, CYTH1, CYTH2, DACT1, DAGLA, DALRD3, DAP3, DAXX, DBP, DCAF8, DCAKD, DCBLD2, DCDC2C, DCP1B, DCPS, DCTN6, DCTPP1, DDN, DDX11, DDX17, DDX20, DDX39A, DDX54, DEAF1, DEF8, DEFB1, DELE1, DENND2A, DENND2B, DEPTOR, DEXI, DGAT1, DGKG, DGKZ, DHPS, DHRS4, DHRS4L2, DHRSX, DHX9, DIDO1, DIPK1B, DLC1, DLEU7, DLG4, DLGAP2, DLGAP4, DMAC2, DMPK, DMWD, DNAAF1, DNAH17, DNAJA4, DNAJB12, DNAJC18, DNAJC30, DNAJC4, DNAJC7, DNASE1L2, DNLZ, DNMT3A, DNTTIP1, DOC2A, DOCK5, DOK1, DOK2, DOK3, DOP1A, DOT1L, DPF3, DPH1, DPM2, DPM3, DPP9, DRAM1, DRAXIN, DRC2, DRC9, DRG1, DSCAML1, DTX3L, DUS3L, DUSP14, DUSP18, DUSP8, DVL1, DVL2, DVL3, DXO, DYNLT2B, DYNLT4, E2F4, E4F1, EBI3, ECE2, EEF1D, EEF1E1, EEIG1, EFCAB12, EFCAB5, EFEMP2, EFHC2, EFHD1, EFHD2, EFNA1, EFNA2, EFNA3, EFNA4, EGFR, EGR1, EHBP1, EHBP1L1, EHD2, EIF2B5, EIF3CL, EIF3G, EIF4B, EIF4E2, EIF4ENIF1, EIF4G1, ELANE, ELAVL1, EMC6, EMC8, EME2, EMILIN1, EMILIN2, EML3, EML4, EMP3, ENC1, ENDOU, ENDOV, ENO3, ENO4, ENTPD2, ENTPD8, ENTR1, EP400, EPB41L3, EPHA1, EPHB3, EPHB4, EPS15L1, EPS8L2, ERCC1, ERLIN1, ERLN, ERVK3-1, ERVW-1, ESRRA, ETF1, ETS1, ETV5, ETV6, EVA1B, EVC2, EVPL, EVPLL, EWSR1, EXD1, EXOC3, EXOC3L2, EXOC7, EXOSC10, EXOSC4, EXOSC5, FAABTP, FADS1, FADS2, FAM107A, FAM111B, FAM120B, FAM131A, FAM161A, FAM178B, FAM181A, FAM193A, FAM20C, FAM221A, FAM228A, FAM228B, FAM229A, FAM3D, FAM47E, FAM47E-STBD1, FAM78A, FAM89B, FANCA, FBF1, FBLIM1, FBLN1, FBLN2, FBLN7, FBRSL1, FBXL15, FBXL16, FBXL18, FBXL22, FBXO11, FBXO16, FBXO43, FBXO6, FBXW5, FCGR2A, FCGR2B, FCGR2C, FCGR3A, FCGR3B, FCGRT, FCHO1, FCSK, FDPS, FEN1, FERMT3, FES, FGF1, FGFR1, FGL2, FHL3, FKBP11, FKBP5, FKBP9, FLCN, FLII, FLNA, FLNC, FLRT1, FLT3LG, FLYWCH2, FMN1, FNBP1, FOLR3, FOSB, FOXA3, FOXH1, FOXK2, FOXO1, FOXP3, FPGT, FPGT-TNNI3K, FRG1, FRMD6, FRMD8, FSTL1, FTCD, FUT5, FUT7, FXYD2, FXYD6, FXYD6-FXYD2, FYTTD1, FZD9, FZR1, G6PD, GABARAPL2, GAK, GAL3ST4, GALK1, GALNS, GALNT17, GALR2, GAMT, GAN, GARRE1, GAS2L1, GASK1B, GATAD1, GATD3, GATM, GBGT1, GDF15, GDF5, GEMIN7, GET4, GFM2, GFPT1, GFUS, GGA3, GGCX, GGN, GGPS1, GHRL, GIMAP1, GIMAP5, GIT1, GJC2, GLI2, GLI4, GLIPR2, GLIS2, GLS2, GLYCTK, GLYR1, GMPPA, GMPPB, GMPR2, GNA11, GNA12, GNA15, GNAO1, GNG13, GNG7, GNPTG, GOLGA8A, GOLGA8B, GON4L, GP1BB, GPATCH8, GPBP1L1, GPC2, GPC6, GPCPD1, GPR108, GPR142, GPR15, GPR152, GPR84, GPRC5B, GPSM1, GRAMD1B, GRAMD2A, GRAMD4, GRAP, GREB1, GRIFIN, GRIN2A, GRIN2D, GRIN3B, GRIP2, GRWD1, GSAP, GSK3B, GSN, GSTM4, GSTP1, GTF2F1, GTF2IRD1, GTPBP2, GTPBP3, GTSF1, GUK1, HACL2, HAGHL, HASPIN, HAUS1, HAUS6, HCN2, HCRTR1, HDAC10, HDAC4, HDAC5, HDAC7, HDHD5, HDLBP, HEBP2, HELZ2, HES5, HEXB, HEXD, HGS, HIC1, HIGD2A, HIGD2B, HIRIP3, HIVEP3, HJURP, HM13, HMG20B, HMGA2, HMGB4, HMGN2, HMOX2, HNRNPA1, HNRNPA1L3, HNRNPUL1, HOMEZ, HRCT1, HRH2, HROB, HSD11B1L, HSD17B1, HSD17B14, HSF1, HSP90AA1, HSPA6, HSPB6, HSPB7, HSPB9, HSPG2, HTRA2, HVCN1, IARS1, IBTK, ICAM3, ID3, IDH3A, IER2, IFFO1, IFFO2, IFIH1, IFITM10, IFITM5, IFNGR2, IFT46, IGF1R, IGFALS, IGFBP2, IGFBPL1, IGHMBP2, IGSF23, IGSF3, IGSF9, IKBKG, IL17RC, IL18BP, IL4I1, ING1, ING5, INHA, INKA2, INO80E, INSM1, INSR, INTS11, INTS5, IP6K1, IPO4, IPO9, IQCE, IQCK, IRAK1, IRF2BPL, IRF7, ISLR2, ISYNA1, ITGA11, ITGA2B, ITGA5, ITGA7, ITGAE, ITGB1BP1, ITGB4, ITPKC, ITPR1, ITPRIPL2, IZUMO4, JADE2, JMJD8, JPH3, JRK, JSRP1, KALRN, KANK3, KAT2A, KAT5, KAZALD1, KBTBD2, KCMF1, KCNA2, KCNC3, KCND1, KCNG4, KCNIP1, KCNIP4, KCNJ14, KCNJ6, KCNK4, KCNMB1, KCNQ2, KCP, KCTD1, KCTD13, KDELR3, KDM4B, KIAA1614, KIAA1755, KIF13B, KIF25, KIF26A, KIFC2, KIRREL1, KIRREL3, KLC1, KLF16, KLF3, KLF6, KLF9, KLHDC4, KLHL10, KLHL12, KLHL17, KLHL26, KLHL27, KLHL29, KMT2A, KMT2D, KMT2E, KNOP1, KRABD2, KREMEN2, KRI1, KRT80, KRTAP5-1, KRTAP5-2, KSR2, KXD1, LAMA5, LAMP1, LAMP5, LAMTOR1, LAMTOR4, LAT, LAT2, LBP, LBX2, LCAT, LCN12, LCN2, LCNL1, LDHD, LDLRAD2, LDLRAD4, LDLRAP1, LEKR1, LENG8, LENG9, LEP, LEPROTL1, LGALS3, LHFPL5, LIF, LIME1, LIPE, LITAF, LIX1L, LLGL1, LMF1, LMNB2, LMTK1, LMTK2, LMTK3, LONP1, LOXL3, LOXL4, LPAR5, LPIN1, LPIN2, LRCOL1, LRP1, LRP4, LRR1, LRRC14, LRRC24, LRRC3C, LRRC8E, LRTM2, LRTOMT, LSAMP, LSM14B, LSM7, LSP1, LSS, LTBP3, LTBR, LTC4S, LUC7L3, LY6G5C, LYL1, LYN, LYPLAL1, LZTR1, LZTS2, LZTS3, MACROD1, MADCAM1, MAF1, MAFB, MAFF, MAFK, MAGI2, MAGIX, MAMDC4, MAML1, MAN1C1, MAN2B1, MAP1LC3A, MAP1S, MAP2K3, MAP4, MAP4K4, MAPK12, MAPK4, MAPK8IP3, MAPKAPK5, MAPRE1, MARK4, MARVELD1, MAT2A, MAZ, MBD3, MBOAT4, MC1R, MCAM, MCC, MCF2L, MCMDC2, MDFI, MDK, MDP1, MEAK7, MED25, MED26, MED30, MEDAG, MEFV, MEGF11, MEI1, METTL21A, MEX3D, MFRP, MFSD12, MGAT3, MGAT4B, MGAT5B, MGLL, MGRN1, MIB2, MICOS13, MIDN, MIER2, MIF, MIF4GD, MIP, MIS18A, MKNK2, MKRN3, MLC1, MLLT1, MLLT6, MLST8, MMAB, MMEL1, MMP11, MMP14, MN1, MNMIP1, MNT, MOB3A, MOK, MORF4L1, MORN1, MORN3, MPG, MPHOSPH9, MPRIP, MPST, MROH2A, MROH6, MRPL12, MRPL20, MRPL23, MRPL35, MRPL36, MRPL37, MRPL38, MRPL45, MRPL47, MRPL48, MRPL51, MRPS6, MRPS7, MRTFA, MRTFB, MSH6, MSRA, MST1, MSTO1, MT1E, MT2A, MT3, MTA1, MTOR, MTRFR, MTX1, MUC22, MUS81, MVK, MVP, MYADML2, MYEOV, MYH10, MYH9, MYL3, MYL5, MYL9, MYO15B, MYO1A, MYO1C, MYO1F, MYO7B, MYORG, MYRF, MZF1, N4BP3, NAB2, NACAD, NACC2, NAGK, NAGLU, NAGPA, NAGS, NANOS3, NAPA, NAPSA, NAT14, NAT16, NAV1, NCAN, NCAPD2, NCLN, NCMAP, NCOA6, NCOR2, NDEL1, NDOR1, NDUFA11, NDUFA3, NDUFA7, NDUFAF3, NDUFB2, NDUFS7, NDUFS8, NECAB3, NEDD8, NEDD8-MDP1, NEDD9, NEIL1, NEK8, NEK9, NEURL2, NF2, NFE2, NFIA, NFIC, NFKBID, NHERF2, NHLRC4, NHP2, NHSL1, NIBAN3, NINJ2, NKAIN1, NKIRAS2, NKPD1, NLK, NLRX1, NME1, NME1-NME2, NME2, NME3, NMRAL1, NMT1, NNAT, NOL7, NOP14, NOP16, NOP2, NOTCH1, NOVA2, NOXA1, NOXO1, NPAS3, NPDC1, NPEPL1, NPIPA7, NPIPA8, NPIPB3, NPIPB7, NPLOC4, NPRL2, NPRL3, NPTX1, NR1H2, NR2E1, NR2F6, NR4A1, NRXN2, NRXN3, NSA2, NSMCE1, NSRP1, NSUN4, NT5C3A, NT5C3B, NTAN1, NTHL1, NTNG2, NTSR1, NUAK1, NUB1, NUBP2, NUDT22, NUMA1, NUMBL, NUP62, NUP85, NUTM1, NXN, NYAP1, OAF, OAZ1, OBSL1, OCIAD2, ODAD1, OGFOD3, OGG1, OLIG1, OLIG2, OPCML, OR5K2, OSBPL5, OSBPL6, OSBPL7, OSM, OTUB1, OTUD6B, OVCA2, OVOL3, OXLD1, P2RX5, P2RX7, P2RY11, P2RY6, P4HB, P4HTM, PABPC4, PABPN1, PABPN1L, PACRG, PACRGL, PACS1, PACS2, PAFAH1B3, PAGR1, PAK4, PAK6, PALM, PAM16, PANX3, PAPSS1, PAQR4, PARP16, PARP3, PARP9, PATZ1, PAX8, PBX1, PCARE, PCBD2, PCBP3, PCDH1, PCDH17, PCED1A, PCSK4, PCSK6, PCYT1A, PDCD11, PDCD5, PDCD6, PDCL3, PDE1C, PDE4A, PDE6B, PDE6G, PDE8A, PDGFRB, PDK2, PDLIM7, PDXDC1, PDZD7, PEDS1, PEDS1-UBE2V1, PEF1, PEMT, PEX1, PEX10, PEX11G, PEX19, PFAS, PFKFB3, PFN1, PFN2, PFN4, PGBD2, PGLS, PGM3, PGPEP1L, PGS1, PHC2, PHF19, PHF20, PHKG1, PHLDB1, PHPT1, PHYH, PHYHIP, PIAS4, PICK1, PIEZO1, PIGF, PIGQ, PIH1D1, PIK3IP1, PIK3R4, PIM3, PIP5K1C, PIP5KL1, PISD, PITPNM2, PKD1, PKM, PKMYT1, PLA2G6, PLAT, PLAUR, PLCD3, PLCG1, PLD6, PLEC, PLEKHH2, PLEKHJ1, PLEKHN1, PLEKHO1, PLIN3, PLK3, PLTP, PLXNA4, PLXNB1, PLXNB3, PMF1, PMF1-BGLAP, PMPCA, PNOC, PNPLA2, PNPO, POLD4, POLE, POLH, POLR1G, POLR2E, POLR2F, POLR2H, POLR2I, POLR2L, POLR3K, POMT1, POMZP3, POU2F2, POU3F2, POU5F1, PPAN, PPAN-P2RY11, PPCDC, PPIL2, PPL, PPM1E, PPM1K, PPP1CA, PPP1R13L, PPP1R14A, PPP1R14B, PPP1R18, PPP1R1B, PPP1R37, PPP1R3E, PPP1R3F, PPP3CC, PPP6R2, PPT1, PQBP1, PRAP1, PRCD, PRDM16, PRIM2, PRKAG1, PRKAG2, PRKCA, PRKCB, PRKCZ, PRKN, PRMT1, PRMT2, PROX1, PRPF31, PRPF4, PRPSAP1, PRR15L, PRR19, PRR22, PRRC2B, PRRT2, PRRT3, PRSS27, PRSS36, PRSS57, PRTN3, PRX, PRXL2A, PRXL2B, PSAPL1, PSCA, PSD, PSKH1, PSMB10, PSMB4, PSMC3, PSMD12, PSMD2, PSME4, PSMG3, PTBP1, PTGDS, PTGES2, PTGR1, PTGS1, PTH1R, PTK2B, PTK6, PTMA, PTOV1, PTP4A2, PTP4A3, PTPRA, PTPRCAP, PTPRM, PTPRN, PTPRN2, PTPRS, PUSL1, PVALEF, PVR, PWWP2B, PXDN, PXDNL, PYCR1, PYGB, PYROXD2, QNG1, QRICH2, QTGAL, R3HDM4, RAB14, RAB26, RAB31, RAB3D, RAB40B, RAB40C, RAB42, RAB5C, RAB5IF, RABEP2, RABL6, RAD51B, RAD9A, RAE1, RAI1, RAI14, RALGAPA2, RALGDS, RALGPS1, RAMACL, RANBP2, RANBP9, RAP1A, RAP1GAP, RAPGEF3, RAPGEFL1, RARG, RASA3, RASD1, RASGEF1C, RASL11A, RAX2, RBBP8, RBFOX1, RBM12B, RBM15, RBM25, RBM34, RBM48, RBM8A, RCC1, RCOR2, RDH5, REC8, RECQL5, REEP6, RELA, REPIN1, RER1, REST, REX1BD, REXO4, RFX2, RFX3, RGS12, RGS14, RGS3, RHBDD2, RHBDD3, RHBDL1, RHOF, RHOH, RHOQ, RHOT2, RHPN2, RILPL1, RIN1, RIN2, RIPOR1, RIPOR3, RMND5B, RNASE1, RNASEH2C, RNASET2, RNF123, RNF126, RNF13, RNF187, RNF213, RNF224, RNF26, RNF4, RNF43, RNH1, RO60, ROM1, RPL13, RPL13A, RPL18, RPL18A, RPL23A, RPL26, RPL27A, RPL35A, RPL36, RPL38, RPL3L, RPL8, RPLP2, RPS15, RPS16, RPS21, RPS28, RPS29, RPS3, RPS6KA2, RPS6KA4, RPS6KB2, RPS7, RPTOR, RPUSD1, RPUSD3, RRAS, RRN3, RRP7A, RRS1, RSPRY1, RTEL1, RTL6, RTN4R, RTN4RL1, RTP2, RUNX1, RUSC1, RUSC2, RWDD2A, RXFP4, RXRA, S100PBP, S1PR3, S1PR4, SACK1E, SACK1G, SAE1, SAMD13, SAMD14, SAP130, SAP30BP, SAPCD2, SASH1, SAXO5, SBF1, SBNO2, SCAMP4, SCARB1, SCGB1C1, SCN1A, SCN9A, SCNN1A, SCNN1D, SCO2, SCRIB, SCYL1, SDHAF1, SDHB, SDK2, SEC13, SEC14L1, SEC14L5, SEC61G, SEL1L3, SEMA3G, SEMA7A, SEPTIN4, SERHL2, SERPINB6, SET, SETDB1, SEZ6L2, SF3A2, SFI1, SFRP1, SFXN1, SGMS1, SGSH, SGSM2, SGSM3, SH2B1, SH2B3, SH2D4A, SH2D7, SH3BP2, SH3BP4, SH3GL1, SHARPIN, SHC3, SHMT2, SHPK, SHROOM3, SIGLEC11, SIPA1, SIPA1L3, SIRPA, SIRT6, SIX5, SKI, SKIC8, SLA2, SLC11A2, SLC12A4, SLC12A7, SLC12A8, SLC12A9, SLC13A3, SLC15A3, SLC16A3, SLC1A3, SLC25A10, SLC25A17, SLC25A29, SLC26A11, SLC27A1, SLC27A5, SLC29A4, SLC2A11, SLC2A4RG, SLC2A6, SLC31A1, SLC34A3, SLC35B2, SLC35E1, SLC35E4, SLC35G2, SLC35G6, SLC38A10, SLC38A3, SLC39A4, SLC43A2, SLC44A2, SLC48A1, SLC49A3, SLC51A, SLC5A10, SLC5A3, SLC6A1, SLC6A6, SLC6A9, SLC9A3, SLC9B1, SLCO4A1, SLK, SMARCA4, SMARCD1, SMARCD3, SMG6, SMG9, SMIM20, SMIM22, SMIM5, SMIM7, SMTN, SNAPC2, SNIP1, SNN, SNRNP25, SNRNP35, SNRNP70, SNRPA, SNTG2, SNX15, SNX32, SNX9, SOBP, SORBS3, SORCS2, SOX1, SOX10, SOX8, SP8, SPACA4, SPATA2L, SPATS2, SPATS2L, SPDEF, SPDYE1, SPDYE9, SPECC1L, SPEG, SPEN, SPHK1, SPHK2, SPINT2, SPMAP1, SPNS1, SPOCK2, SPON2, SPPL2B, SPRED2, SPRY3, SPRY4, SPRYD4, SPSB3, SPTBN4, SPTLC2, SQSTM1, SREBF1, SRP68, SRPK1, SRPK2, SRPK3, SRR, SRRM1, SSBP3, SSBP4, SSC5D, SSH2, SSH3, SSNA1, SSTR3, SSTR5, SSU72, ST3GAL2, ST3GAL4, ST8SIA4, ST8SIA5, STARD9, STAT6, STIM2, STIP1, STK10, STK11, STOM, STRA6, STUB1, STX16, STX1A, STX6, SUGP2, SULT2B1, SUN1, SUPT4H1, SYDE1, SYNM, SYT17, TAC3, TACC3, TADA1, TADA2B, TADA3, TAF12, TAF1B, TAF1C, TAF9B, TAPBPL, TARS2, TAS1R1, TAS1R2, TAS1R3, TAS2R41, TAS2R60, TATDN2, TAX1BP3, TBC1D10A, TBC1D10C, TBC1D14, TBC1D16, TBC1D17, TBC1D22A, TBC1D24, TBC1D9B, TBCB, TBCD, TBL3, TBX2, TCEA2, TCEA3, TCF19, TCF25, TCF3, TCFL5, TCIRG1, TCTN1, TEDC1, TEKTIP1, TEN1, TESK1, TEX14, TEX22, TEX26, TEX261, TEX44, TFAP2B, TFAP4, TFPT, TGDS, TGFB1, TGIF2, TGIF2-RAB5IF, TGM1, THADA, THAP2, THAP4, THBS3, THOC1, THOP1, THPO, TIA1, TIAM1, TICAM2, TIGD1, TIGD5, TIMCC, TIMM10, TIMM13, TIMM17B, TIMM22, TIMM44, TINCR, TIRAP, TLCD1, TLE2, TLE6, TM4SF19, TM9SF1, TM9SF4, TMC4, TMCC2, TMED10, TMED7, TMED7-TICAM2, TMEM106A, TMEM109, TMEM115, TMEM120B, TMEM132A, TMEM141, TMEM144, TMEM151A, TMEM179, TMEM181, TMEM184A, TMEM190, TMEM203, TMEM205, TMEM231, TMEM240, TMEM25, TMEM255B, TMEM256, TMEM258, TMEM259, TMEM38A, TMEM50B, TMEM59L, TMEM69, TMEM80, TMEM88, TMEM91, TMPRSS9, TMT1B, TMUB1, TNFRSF6B, TNFRSF8, TNFSF12, TNFSF12-TNFSF13, TNFSF13, TNK1, TNK2, TNNC2, TNNI3K, TNRC18, TNS1, TOGARAM2, TONSL, TOP1, TOP1MT, TOR1B, TOX3, TP53, TP53I13, TP53I3, TP53INP2, TPGS1, TPK1, TPM4, TPPP3, TPRN, TPST2, TRAF1, TRAF4, TRAPPC14, TRAPPC2L, TRAPPC6A, TREH, TRIB1, TRIB2, TRIL, TRIM29, TRIM52, TRIM8, TRIP10, TRMT1, TRMT112, TRMT44, TRMT61A, TRNAU1AP, TRPM1, TRPT1, TRPV1, TSC2, TSGA10IP, TSNARE1, TSPAN10, TSPAN14, TSPAN16, TSPAN4, TSPAN9, TSPYL6, TSR1, TSR3, TSSK1B, TSSK3, TSSK4, TST, TTC34, TTC36, TTLL1, TTLL3, TTYH1, TTYH3, TUBB3, TUBB4B, TUBGCP2, TUBGCP3, TUBGCP6, TUFM, TUSC3, TVP23C, TVP23C-CDRT4, TXN2, TXNDC11, TXNDC5, TXNRD2, TXNRD3, TYMP, UAP1L1, UBA52, UBAC1, UBAP2, UBE2D2, UBE2D4, UBE2H, UBE2J1, UBE2J2, UBE2V1, UBE3C, UBE4B, UBN1, UBR4, UBXN6, UCHL5, UCK1, UIMC1, ULK1, UNKL, UPB1, UPK3B, UQCC4, UQCR11, USHBP1, USP14, USP22, USP3, USP4, UTP25, VAC14, VAMP1, VAMP8, VASN, VASP, VAT1L, VAV2, VHLL, VILL, VMAC, VPS16, VPS25, VPS35L, VPS37B, VPS54, VPS9D1, VRTN, VWA5B2, VXN, WDR18, WDR20, WDR24, WDR45B, WDR6, WDR81, WDR82, WDR83, WDR83OS, WDR86, WDR93, WFIKKN1, WHR1, WIPI2, WNK4, WRAP53, WSCD1, WWC3, WWOX, WWTR1, XKR5, XPO4, XRCC3, XRCC6, YARS1, YJU2B, YPEL1, YY1, YY1AP1, ZACN, ZAR1, ZBED1, ZBTB11, ZBTB4, ZBTB43, ZBTB45, ZBTB48, ZBTB7A, ZC3H12A, ZC3H4, ZDHHC16, ZDHHC19, ZDHHC2, ZER1, ZFAND1, ZFAND2A, ZFC3H1, ZFHX4, ZFP36L2, ZFP41, ZFTA, ZGPAT, ZHX3, ZIC2, ZMIZ1, ZMPSTE24, ZNF114, ZNF121, ZNF148, ZNF177, ZNF205, ZNF213, ZNF217, ZNF250, ZNF276, ZNF296, ZNF3, ZNF341, ZNF358, ZNF362, ZNF385A, ZNF385C, ZNF385D, ZNF394, ZNF395, ZNF423, ZNF432, ZNF438, ZNF44, ZNF443, ZNF446, ZNF469, ZNF483, ZNF490, ZNF511, ZNF516, ZNF517, ZNF536, ZNF544, ZNF559, ZNF559-ZNF177, ZNF564, ZNF580, ZNF581, ZNF582, ZNF598, ZNF639, ZNF665, ZNF680, ZNF699, ZNF7, ZNF703, ZNF709, ZNF710, ZNF717, ZNF746, ZNF750, ZNF77, ZNF771, ZNF775, ZNF777, ZNF783, ZNF789, ZNF791, ZNF799, ZNF8, ZNF841, ZNF879, ZNF888, ZNHIT2, ZNRD2, ZSCAN21, ZSCAN5A, ZSWIM4, ZSWIM9, ZYX

Column: 13059_2018_1420_MOESM1_ESM.xlsx-Table_S10-Unnamed_8
Caption: tissue was transplanted into mice as described previously to create patient derived xenografts (PDX) [**1**]  Tables S1-S21. (XLSX 1010 kb)
Genes (81): ADCY9, ANO4, ARHGAP26, ARHGAP8, ARL4C, ARSI, ATF6B, C19orf33, CELSR1, COL18A1, COL5A1, COX8A, CRYAA, CYP21A2, CYP2A6, CYP2A7, DAB2IP, DDN, DES, DUSP8, EGLN2, ENTPD2, ESRRB, FLRT1, FOXO1, GPALPP1, HAUS3, HELZ2, IFITM1, IFITM2, KANK4, KCNAB2, KHSRP, KMT2D, KRTAP5-1, KRTAP5-2, LRP5, LRPPRC, LZTS1, MACROD1, MGAT5, MIA, MN1, MORN1, MRPL12, MYMK, NEDD4L, NME1, NME1-NME2, NME2, NPHP4, NR2E1, NUFIP1, NXN, OTUB1, PBXIP1, PHB1, PLEKHA5, POLN, PPP1R14A, PRKAG1, PRR5, PRR5-ARHGAP8, RAB4B, RAP1GAP, SH3RF3, SHANK2, SLC14A1, SLC14A2, SLC15A4, SLC19A1, SLC25A10, SPINT2, TBC1D16, TBC1D22A, TCF7L1, TNXB, TRMT1, ZDHHC2, ZNF423, ZNF516

Column: 13059_2018_1420_MOESM1_ESM.xlsx-Table_S11-Table_S11_Differentiation_induced_mRNA_changes_in_NSCs_and_GSCs
Caption: tissue was transplanted into mice as described previously to create patient derived xenografts (PDX) [**1**]  Tables S1-S21. (XLSX 1010 kb)
Genes (241): ACSBG1, ADAMTS1, ADCY1, ADGRB1, ADGRG1, ADRA1A, AGRN, ALKAL2, ANOS1, ARHGAP11A, ARHGAP19, ARHGEF2, ARPP21, ASCL1, ASF1B, ASPM, ASTN1, ATAD2, ATP10B, ATP13A4, ATP1A2, AURKA, AURKB, BCAN, BIRC5, BLM, BMP4, BRSK2, BUB1, BUB1B, C11orf96, C2orf72, C2orf80, C3orf70, CACNG4, CACNG5, CALCRL, CCDC80, CCNB1, CCND1, CDC20, CDC45, CDCA2, CDCA5, CDCA8, CDH1, CDH15, CDK1, CDKN3, CENPE, CENPF, CENPK, CEP55, CER1, CKAP2, CKAP2L, CKB, CNGA3, CNTN1, CNTNAP2, COL20A1, COL27A1, COL9A1, COL9A3, CPNE4, CPNE5, CSMD1, CSMD2, CSPG5, CTH, CTTNBP2, CYTL1, DCX, DDAH1, DIAPH3, DLGAP1, DLGAP5, DLL3, DPP10, ECT2, EDN3, EDNRB, ELAVL4, ELMO1, ENKUR, EPHA4, ERBB3, ESPL1, ESRRB, ETS1, ETV1, ETV5, EZH2, FABP7, FAM111B, FAM181B, FAM222A, FANCD2, FBLN1, FBN3, FOXM1, FUT9, GAREM2, GASK1A, GBX2, GNG11, GPC2, GPD1, GRIA2, GSX1, GTSE1, HAPLN1, HHLA2, HIP1, HJURP, HMMR, HR, IL5RA, IL7R, IQGAP3, KCND2, KCNIP2, KCTD12, KIF11, KIF18B, KIF23, KPNA2, LHFPL3, LINGO1, LMNB1, LPL, LUZP2, MARCKS, MASP1, MDFI, MELK, MEX3A, MKI67, MTSS1, MYO10, MYO7B, MYO9B, MYORG, NCAN, NCAPH, NDC80, NETO1, NEU4, NKAIN1, NKAIN4, NLGN3, NRGN, NSG2, NTM, NTNG1, NUF2, NUSAP1, NXPH1, OLIG2, P2RX7, PCDH15, PCLAF, PCP4, PDE9A, PDZRN4, PHF19, PIMREG, PKIB, PLEKHB1, PLEKHH2, PLK1, PLK4, PLP1, PLXNB1, PLXNC1, PPFIBP2, PRC1, PSAT1, PTGS1, PTTG1, QPCT, RACGAP1, RAD51AP1, RAPGEF5, RASGRP2, RASL11B, RLBP1, RNF144A, RPH3A, RRM2, RUNX1T1, SACK1D, SAPCD2, SCD5, SEMA5B, SEZ6L, SGO1, SHD, SKA3, SLC15A2, SLC6A2, SMOC1, SMTN, SNCAIP, SNX22, SOX11, SOX13, SOX8, SPAG5, SPHKAP, SPON1, ST6GAL1, ST6GAL2, STARD13, TACC3, TFAP2B, TK1, TMEM215, TMPRSS5, TMSB15A, TNFAIP6, TNK2, TNR, TOP2A, TPX2, TRH, TRIL, TROAP, TSPAN12, TTK, TTYH1, UBE2C, UBE2T, UHRF1, WDR62, WSCD1, ZEB1, ZIC2, ZNF521, ZNF704, ZWINT

Column: 13059_2018_1420_MOESM1_ESM.xlsx-Table_S11-Unnamed_1
Caption: tissue was transplanted into mice as described previously to create patient derived xenografts (PDX) [**1**]  Tables S1-S21. (XLSX 1010 kb)
Genes (351): ABAT, ABCA8, ABCB1, ABCC8, ABCD2, ACCS, ACTN2, ADAM22, ADAMTS3, ADCY1, ADCY8, ADD3, ADGRA1, ADGRB1, ADGRB3, ADGRL3, AFAP1L2, AIF1L, AKNA, ALCAM, ALDH1A2, ALDH1L1, AMER2, ANGPTL1, APOD, APOL4, ARAP2, ARFGEF3, ARHGAP19, ARHGAP33, ARPP21, ASCL1, ASTN1, ATP10B, ATP13A4, BAIAP3, BBOX1, BCAN, BEST3, BRSK2, C11orf96, C1orf115, C2orf80, C3orf70, CA10, CA14, CACNA1G, CACNB2, CACNG3, CACNG5, CADM2, CALCRL, CALN1, CCKBR, CD82, CDCA7, CDH10, CDH7, CEP83, CHD7, CHST11, CLVS2, CNTFR, CNTNAP2, COL16A1, COL20A1, COL27A1, COL28A1, COL5A3, COL9A1, COL9A3, COLGALT2, CPNE4, CPNE5, CPT1C, CRB1, CSGALNACT1, CSMD1, CSPG4, CSPG5, CTTNBP2, CYTL1, DAAM1, DAPL1, DCC, DCT, DCX, DGKI, DIO2, DIPK1C, DLGAP1, DLL3, DMD, DMRT2, DNER, DOC2B, DPP10, DSCAM, DSEL, DTX1, EDN3, EFNA5, ELAVL4, ELOVL2, EML6, EPHA7, ERBB3, ESRRB, ETV1, ETV5, EYA2, FAM110B, FAM181B, FBLN2, FBN3, FCGR2A, FGF1, FOXN2, FREM1, GAD1, GALC, GAREM2, GAS1, GAS2L3, GBX2, GFRA1, GNG11, GNG7, GPD1, GPR153, GPR180, GPR37, GPR50, GREB1, GRIA2, GRIK3, GRIN2D, GRIP2, GRM7, GSX1, GULP1, HAPLN1, HAS2, HEPACAM, HEY1, HHLA2, HMGA2, HNMT, HR, ID4, IGFBPL1, IGLON5, IGSF11, IGSF3, IL17RD, IL33, INAVA, INSM1, ITGB8, KCNA2, KCND2, KCNIP2, KCNJ10, KCNJ16, KCNK2, KCTD12, KIAA1755, KIF5C, KLF12, KLHDC8A, KLHL4, LAMA4, LAMP5, LDLRAD4, LHFPL3, LHX2, LIFR, LINGO1, LMO1, LPL, LRATD1, LRRC4B, LRRC4C, LRRTM3, LRRTM4, LSAMP, LUZP2, MAGI1, MAP2, MAP3K1, MAPK10, MARCKS, MASP1, MCF2L, MDFI, MEGF10, MFAP2, MFAP3L, MGLL, MINAR1, MLC1, MPPED2, MTSS1, MYBPC1, MYO10, MYO7B, MYORG, NCAM2, NCAN, NDRG2, NEK3, NELL2, NETO1, NEU4, NFIA, NKAIN4, NKX2-2, NLGN3, NOTCH1, NPR1, NRARP, NREP, NRXN1, NRXN2, NTRK3, NTSR1, NWD2, NXPH1, OLFM2, OLIG2, P2RY1, PAG1, PAK3, PCDH1, PCDH10, PCDH15, PCP4, PCYT1B, PDE4B, PDGFRA, PDZRN4, PGAP1, PHYHIPL, PID1, PIRT, PKIB, PLCD4, PLEKHB1, PLEKHH2, PLLP, PLP1, PLXDC1, PLXNB1, PLXNC1, PMP2, PPFIBP2, PPP2R2B, PTGS1, PTN, PTPRD, PTPRO, PTPRZ1, QPCT, RAP1GAP, RAPGEF4, RASD2, RASGRP1, RASGRP2, RASL11B, RASSF2, RCOR2, RFTN2, RGR, RGS16, RGS6, RIC3, RIMS3, RNF144A, ROBO1, ROBO2, RPH3A, RPL26, RTL4, RTN1, RUNX1T1, S100B, SBK1, SCG3, SCGN, SCN4B, SCRG1, SDC3, SEMA5B, SEZ6L, SFRP1, SHF, SHROOM2, SLC15A2, SLC1A3, SLC26A4, SLC32A1, SLC38A3, SLC4A4, SLC6A1, SLC6A2, SLCO1A2, SLCO1C1, SLFN11, SLITRK2, SNTG2, SNX22, SORCS1, SORCS3, SOX4, SOX6, SOX8, SOX9, SP8, SPRY1, SPRY4, ST6GAL1, ST6GAL2, ST8SIA1, ST8SIA3, STMN4, TAC3, TFAP2B, TFPI, TGFB2, THRB, TIMP4, TMEM131L, TMEM71, TMT1A, TOX3, TRH, TRIL, TRMT9B, TSC22D4, TSPAN12, TTLL6, TTYH1, UNC5D, UNC80, VASH1, VAV3, VCAN, ZEB1, ZMAT1, ZNF521, ZNF704
